Paper: PMC3193880
Source: Rummagene, which extracts columns of genes from supplementary tables. Genes are given as human symbols even where the study used another organism, and not in the table's order.

Column: v1.xml-Table_1-DUB
Genes (19): ATXN3, OTUB1, PSMD14, STAMBP, UCHL1, UCHL3, UCHL5, USP13, USP14, USP18, USP22, USP24, USP25, USP33, USP40, USP46, USP5, USP7, USP9X
